Paper: PMC6052472
Gene lists read by software from the paper's tables and supplementary files (Rummagene). Names were converted to human gene symbols, whatever the organism studied; row order is not kept.

Column: ACEL-17-na-s001.docx-2-Unnamed_1
Caption: study aimed to target the aging process per se (Newman et al., 2016; Figure **S1**)  Click here for additional data file
Genes (6): KDM4E, KDM4A, KDM1A, KDM4D, KDM4B, KDM4C
